Gene lists read by software from the paper's tables and supplementary files (Rummagene). Names were converted to human gene symbols, whatever the organism studied; row order is not kept.

Genes (5): C6orf47, CLIC1, GPANK1, MSH5, PRB3
Column: AJID-16-21.nxml--AWH_Fractions
Caption: Combination of fractions based on thin layer chromatographyG1G2G4G5G6G7

Paper: PMC8751394
